Paper: PMC12018554
Source: Rummagene, which extracts columns of genes from supplementary tables. Genes are given as human symbols even where the study used another organism, and not in the table's order.

Column: main.nxml-Table_1-Gene_name1
Genes (6): ITPR3, ATP2B1, ATP2A3, SLC8A1, SLC8A3, ATP2B2
